Gene lists read by software from the paper's tables and supplementary files (Rummagene). Names were converted to human gene symbols, whatever the organism studied; row order is not kept.

Genes (203): TNFRSF9, FANK1, PYHIN1, HPGD, PITPNM2, CDK14, LMCD1, COX10, ZNF253, CLN5, AKIP1, RAD54L, FOXP3, FCRL3, LRRC32, SMC6, RBMS3, CLMB, ZNF80, RMND5A, TSHR, DUSP10, MRC1, TJP3, RIN3, CSGALNACT1, SGMS1, LAMC3, BORCS5, SETD7, CCM2, GPA33, IKZF2, AK3, TMT1A, ARRDC3, TXK, ID3, PELI1, STAMBPL1, FLNB, CCR3, PEX7, TLR5, GBP2, SMPD3, TIGIT, OAS1, SELP, PDP1, SELL, ADAM12, AEBP1, CAMK2D, ZGRF1, CCNB2, ZNF606, CCNA2, CCR10, JAKMIP1, STAM, SLC16A1, TIMD4, FANCC, ARID5A, LBH, UXS1, IL10RA, CDCA7L, SLC17A9, ABTB3, EGR1, MINPP1, PTGIR, CNKSR2, FOXO1, OSER1, NAALADL1, TULP4, RTKN2, FCER1G, TTN, MEOX1, ZBTB32, FCRL1, TTK, SAT1, PIK3IP1, HDAC9, YPEL2, PEX2, LEF1, AKR1C3, ZNF101, SSTR3, BUB3, RGS1, ABHD5, MARCHF3, BIRC3, SLC8B1, HACD1, RRM2, PDK1, PLCL1, SLC14A1, VAV3, IRF4, MAPK13, ZWINT, DUSP4, F5, TENT5C, SUOX, HLA-DRB5, IL17RB, RBM38, GABARAPL1, HAVCR2, ATAD2, TGIF1, VNN2, RNF175, TSPAN32, GBP5, SESN3, TK1, RPS6KA5, USP11, MYO15B, NUAK2, CSF2RB, ICA1, PDE4B, CASK, IL2RA, DIP2A, MEGF6, STMN1, SLC12A6, ZCCHC14, MCM5, NABP1, GNPTAB, MLLT3, ERI1, IGF1R, CCDC141, GAL3ST4, AURKA, TYMS, C1QTNF6, BTG2, CEACAM1, LCN10, PDE3B, RHOH, USP15, SEMA3G, MGME1, OTULINL, CLNK, DNAH8, RASA2, PXYLP1, SNX9, MKI67, IL2RB, ZNF662, TPR, UCK2, EPB41L5, FCMR, HAVCR1, METTL27, ADAT2, CTLA4, NOG, RAB33A, TRIM16, SNAPC3, TAFA2, IKZF4, HS3ST3B1, BCAS1, MYB, KALRN, GLRX, PMAIP1, PECAM1, TBC1D4, MYO5C, SWAP70, GRK3, LGALS3, SHMT2, ADTRP, CCR8, PNPLA7, UBL3, HEXIM1, HVCN1, WHRN
Column: mmc2.xlsx-Treg_signature-up

Genes (251): ITGA4, HYOU1, ABCA7, AMPD3, KIAA0513, RFC1, P4HB, STMN3, CD40LG, MGAT5, TPD52, RELL1, SSR3, CTSB, LGALS3BP, NLRP3, PRR5L, SMAP1, WDR82, CCDC184, NSG1, LPP, PPP2R5C, IFI44L, LPGAT1, RAPGEF1, CDC14A, PTGER4, SLCO3A1, PTPN13, SLC4A10, CCDC57, NR3C1, ODF2L, EEPD1, FKBP5, ERAP1, C14orf132, ABCB1, PCNX2, MYBL1, STAT3, RADX, SEMA4D, NOD2, AHNAK, CD96, RAI14, MBD5, SPON1, PLEKHG3, TMEM71, CLIC5, AXIN2, DPP4, LIMS1, HSP90B1, TARP, ANXA6, PARP11, PDLIM1, MSN, CYB561, OLA1, STX17, RAP1GAP2, HELB, ITGAL, CRYBG3, PFKP, F11R, SPECC1, CCSER2, SUSD6, P2RX7, TMEM156, CCND2, PLEK, SLC75A1, AUTS2, STK26, UST, KIAA1671, WNT10B, TBXAS1, DST, FYB1, CALR, ELMO1, VCL, PLCB1, KLRB1, TCF7, PDIA4, GPR171, TNFAIP3, ST6GALNAC1, CD274, ACAP1, ZC3HAV1, CYSLTR1, GPR183, INPP4B, ITGB2, IFI44, ADAM19, CARD11, TNFAIP8, IL7R, SCD5, CD84, AHI1, SLC2A3, ANKRD55, CFLAR, ASAP1, SERINC5, WNT1, DENND5A, ALS2CL, CHD7, CD300A, MGAT4A, JAK3, RBMS1, RUFY3, ZAP70, NT5DC3, KIAA0319L, BLMH, A2M, TESPA1, TMEM45B, FBXL8, EPHA4, AMPD2, MYADM, PER1, FKBP11, OPTN, ADA2, MAF, CASP10, PSTPIP1, IL12RB1, NCOA7, IMMT, TGFBI, ANKRD18A, CPT1A, GLB1L3, CD226, RCN1, STOM, GTF2H1, GLIPR1, SLC38A12, TXLNA, FOS, PLXDC1, GAB3, RARG, RASSF2, CROT, SMAD5, LY75, DZIP3, SCML4, BHLHE40, XPNPEP1, TPPP, C1GALT1, B4GALT1, TNFSF8, TRAT1, TSPAN2, AP5M1, MYO6, AP3M2, AGO4, LPIN2, ZNFX1, HACL2, NIN, NFIA, MVP, PDCD4, CR1, DHCR7, PARP8, HIPK2, CD5, SPTBN5, MPP7, ETV6, ARMH1, ANXA1, PTGDR, TAGAP, MPZL3, DOCK9, CD82, TENM1, DLEC1, SYTL2, PLXND1, ANK3, GCSAM, SLC40A1, VIM, TUBB4A, CD4, ST3GAL1, OSBPL3, MAP3K4, RTL6, OSM, CISH, THBS4, FOSB, BTLA, KLHL5, APOL3, LCP1, OAS3, EMB, CD200R1, ACE, SH2B3, CNN2, TSPAN18, ERN1, KIF21A, AFF1, FAR2, CFH, MCOLN2, NELL2, CNIH4, KLF6, S1PR1, COLQ, KLF12, CDC42SE2, SEC61A1, USP46, SLAMF7, PASK, TIPARP, USP36, ACSL6
Column: mmc2.xlsx-Treg_signature-down

Paper: PMC7966680 (part 3 of 3)
